Source: Rummagene, which extracts columns of genes from supplementary tables. Genes are given as human symbols even where the study used another organism, and not in the table's order.

Genes (5): CCL2, IL4, HMGB1, IL10, VEGFA
Column: ijms-25-07275.nxml-Table_3-Signaling_Molecule

Paper: PMC11242727
